Paper: PMC6135950
Source: Rummagene, which extracts columns of genes from supplementary tables. Genes are given as human symbols even where the study used another organism, and not in the table's order.

Column: zgfazz-13-7-731.nxml--基因名
Caption: KIR（即CD158）是一个由1 4个多态性基因（KIR2DL1-5, KIR3DL1-3, KIR2DS1-5, KIR3DS1）编码的受体家族[35]，其中7个为抑制性基因，7个为激活性基因（**表 1**  杀伤细胞免疫球蛋白样受体（KIR）的家族成员Killer cell Ig-like receptor (KIR) family membersKIR2DL1KIR2DL2KIR2DL3KIR2DL5A*KIR2DL5B*KIR3DL1KIR3DL2KIR3DL3KIR2DL4KIR2DS1KIR2DS2KIR2DS3KIR2DS4KIR2DS5KIR3DS1
Genes (15): KIR2DL1, KIR2DL2, KIR2DL3, KIR2DL4, KIR2DL5A, KIR2DL5B, KIR2DS1, KIR2DS2, KIR2DS3, KIR2DS4, KIR2DS5, KIR3DL1, KIR3DL2, KIR3DL3, KIR3DS1
